Paper: PMC4331154
Source: Rummagene, which extracts columns of genes from supplementary tables. Genes are given as human symbols even where the study used another organism, and not in the table's order.

Column: BMRI2015-738147.nxml--Samples
Caption: It is evident from **Table 1**  The effect of incubation of confluent fibroblast cultures with 10 μg of Walterinnesia aegyptia venom proteins on the activities of TCA cycle enzymes and mitochondrial NADP+-dependent isocitrate dehydrogenaseCSControlCrude venomF1F2F3F4F5F6F7
Genes (6): ATP5PF CS F2 F3 F5 F7
